Paper: PMC7200310
Source: Rummagene, which extracts columns of genes from supplementary tables. Genes are given as human symbols even where the study used another organism, and not in the table's order.

Column: main.nxml--Gene
Caption: autism and other neurological disorders, none of which were present in the unaffected sibling (**Table 1**)  Sequence variants detected in the probandHeterozygous loss-of-function variantsDCHS2GPRC6AaFrameshiftBARHL1CCDC7PGM2L1NEU3aStop lostKRTAP1-5USF2Hemizygous loss-of-function variantANOS1Deletions in potential regulatory regions of genesGRIK4DLG2GRIN3AGABBR2
Genes (13): KRTAP1-5, GRIN3A, DCHS2, ANOS1, USF2, CCDC7, GABBR2, GPRC6A, BARHL1, DLG2, PGM2L1, GRIK4, NEU3
